Paper: PMC11480824
Gene lists read by software from the paper's tables and supplementary files (Rummagene). Names were converted to human gene symbols, whatever the organism studied; row order is not kept.

Column: SC-015-D4SC05518G-s002.xlsx-Table_S1-Tab_Name
Genes (742): SULT2A1 ATG3 FGG ENPP1 IGFBP3 FGA PPP2R1A MAN1A1 ETF1 CPN1 GDF7 ITGB2 ENPP2 C4B_2 ARF6 LCP1 LYVE1 FBLN7 DSTN COL6A2 GNPTG BPIFA1 PTN CFHR3 ENO1 ORM1 PCOLCE KRT78 TCN2 CLEC11A CTSG ADH5 SERPINA3 VASN HLA-B TCP1 MAPK1 SERPINA4 SAA2 LCAT PLIN4 PDXP LDHA FN1 PLXDC2 ST6GAL1 PSMA4 APP BMP1 CAND1 APOC3 SPARCL1 SERPING1 PTX3 CDH1 CSRP1 ALDOA PDIA6 C1orf56 PLS3 ITIH1 CNDP1 NPNT PPBP PSMA7 EPHX2 RPLP0 APMAP POSTN F7 KRT18 DSC2 SELL ADIPOQ CSE1L PLA2G7 VAT1 SERPINA10 ITLN1 MASP2 GALK1 CAT PPP3CA CFHR5 CHST12 MAN2A1 CHL1 LPL LGALS3BP EHD1 LRP1 COLEC11 SVEP1 ANPEP HSPA8 YWHAQ PSMA1 APOB GALC LGALS7B CAMP CTSA DMKN PROS1 CCT6B SNCG FLG PCSK6 KRT8 F13A1 GMPR CCDC74B C4BPA PSMA6 F5 FSCN1 ABCB9 PLA2G2A BPI C9 GC ITGAM NOTCH3 PGLYRP2 NOTUM TFRC CLIC1 TIMP2 ERP44 GKN2 PHGDH TKT A2M ALDOB KNG1 RAP1B FBLN1 AMBP NPM1 INF2 JUP PSMF1 PODXL WARS1 SELENOP HSP90AB1 CST3 ANGPTL6 CELA3A PTGDS RPL11 SEMA3B HYDIN UGP2 MMRN2 C8A PZP ANGPTL3 COL4A5 PSME1 ADAMTS13 KCNG1 C1QC DPH6 ASPN RAB10 LGALS1 BLMH APOD TSPAN2 RNASE4 B3GALNT1 HNRNPH1 SORD LMNA TFPI PITPNB VCL MMP3 DBH SIL1 ADH1A GPLD1 EFEMP1 F11 SNCA FCGR3A PARVB PF4V1 DNAJC3 TUBB4B STC2 LECT2 MAT2A EPPK1 CPB2 OIT3 LYZ CD44 HRNR SRPX MAPK14 C3 APOC4 ANTXR1 PRDX1 DEFA4 CFI EIF2S1 CD9 F13B COMP S100A7 NAMPT S100A9 PROCR GANAB IGLL1 SELP KPNB1 EEF2 PLXNB1 NPEPPS PLTP MYH9 CD36 GOLGA3 PRG4 MICU2 SLC4A1 APOA2 YKT6 TYMP ASGR2 GSN S100A8 IDH1 MASP1 MBL2 APOL1 GSTO1 HTRA1 AARS1 IGF2 GAPDH JCHAIN LMAN1 DSC1 SMPD1 PEPD ASS1 CPS1 SPON1 PGK1 HPX KRT13 CAPN2 PCOLCE2 CTSF FLNA TPI1 HSP90B1 CRP ITGB3 PPIP5K2 RNPEP ITGA2 LY96 LTBP1 P4HB NSF ITGB6 FLG2 VCAM1 RPS7 TNC VCP TUBB GLTPD2 ALB KRT5 ART4 MTSS2 INHBE DRC2 SERPINA11 PRDX5 CD14 CC2D2B RARRES2 KRT16 SHBG LCA5L FOLH1 APOL2 IGFBP5 RPL3 ANG CDH6 SEZ6L2 TUBB1 CNDP2 GBA1 HNMT ST8SIA4 PCDH18 VIM APLP1 OXSR1 NOM1 TIMP3 PTPRF YARS1 VCAN APOM TUBA4A RIC8A MARCO PPIB APOH BPIFB1 CP IHH MFAP5 SERPINF1 RAB8A PKM CD81 FBLN5 AHSG DDX46 DSG2 PRSS1 POF1B CCT4 SSC5D ADH4 MPP1 HBB ADH1C CAPNS1 BTD C1QA RPLP2 ANXA1 CAPN1 SAA1 TGFBI SERPINA7 VTN QSOX1 CFHR4 PCDH1 ITIH4 PI16 DCXR F10 PBLD HNRNPK CLTC A4GALT RPL12 LAMB1 GDF15 MMP19 F8 ST13 CFB DPP4 FCGBP NID1 MMP2 EFHD2 ATRN LUM HPR CPN2 B2M KRTDAP HGFAC HP HSD11B1 C7 CLSTN1 CLU LAMC1 CTSB ANTXR2 H4C16 KRT80 RBP4 HLA-A CFHR2 CPQ COL18A1 UMOD DSP SLC25A6 ADIRF KRT76 SPP2 SFN CHGA RELN BLVRB AHCY LDHB CD163 EEF1G PGM1 KRT9 PCBP1 PON3 KRT10 PLIN1 INHBB CFH ENTPD5 RAB1A POLE2 SLC25A5 MTHFD1 COL1A2 C8B PKLR PSMD5 TSKU SDCCAG8 SERPINA6 RPL8 RAN TF FABP5 AOC3 COLEC10 TTR PRSS2 ANGPTL8 EIF5A KRT14 HSPD1 ST3GAL1 ILK AFM C6 PROC MORC4 ORM2 HSPA5 PSMC5 CAB39 FSTL1 KLKB1 PSAP SERPINA1 HNRNPA2B1 ITGB1 LPA SSB YWHAB AGT CCDC126 LAMA2 SERPINC1 DSC3 ADGRL4 IGLL5 CCT2 SBSN MMP9 GDF2 C1R KRT17 EXTL2 APOE HYOU1 MGLL SRGN C1QTNF3 HAGH B3GNT7 PLXNB2 FMOD SAE1 ATP5F1B SAA4 GLRX3 PSMA2 FERMT3 PRDX2 STIP1 F2 PSMB2 THBS1 HSPB1 FHL1 NIF3L1 CCT8 HBD HYI ARF4 GNMT TST APOF LBP ST3GAL6 XPNPEP3 MDH2 COL6A1 LIPG HSPA9 CETP VWF APRT ACTB IGF2R TLN1 C5 MGAT5 ADGRF5 PON1 NUCB1 C3orf85 BNC2 XPO1 LRG1 FGL2 HSD17B10 C4A FBXO7 LMAN2 CRTAC1 C1S CTSD NRP2 CFP IL1RAP CIDEB CCT7 ITGA6 ST6GALNAC1 LOC102724971 AKR7A3 GGH SAR1A IGFALS GPD1 RPS2 LEP APOC1 PITPNA ADAMDEC1 TRHDE OAF KNDC1 RAC1 CEBPZ PCYOX1 APOA4 PLAT C8G CDH5 TG APOA5 MMP8 PRTN3 ITIH3 FCN1 APOA1 ADGRG6 THBS4 DNAAF1 CCT3 PHB1 FGL1 GPX3 ADH1B MGP COL28A1 FABP1 MADCAM1 HABP2 CDHR5 SLC2A1 SERPINF2 ITIH2 ALDH1A1 UGDH FCN2 OLFM2 CCT5 KRT1 GYG1 NAPA YWHAH ADAMTSL2 DDI2 GNAO1 RUNDC3B CA6 F12 GALE AZGP1 MPO APCS MST1 PDGFC F9 CA1 PRL NNMT CCT6A CD1D MSN HBA2 ABI3BP LIPC PDCD6 FETUB SPON2 ARF5 PRPS1 ANGPTL4 C4BPB KRT77 MFAP4 SNED1 RAB8B CLEC3B ALPL HSPG2 PFKL MYH7B CFHR1 B4GALT1 RPS10 DYRK1B PSMA5 LFNG DOCK7 CFD HLA-C SPTA1 COL4A1 INHBC CDH11 DCD MGAT1 BPIFB2 PMVK GCLM SPARC PIGR SERPINB12 COL6A3 CHST14 SERPIND1 USP14 GRHPR PRB4 ANXA2 TNXB PROZ RNH1 ADH6 FKBP4 CFL1 ARG1 YWHAZ KRT2 HRG HSP90AA1 OPTN PLG ATP8A1 PRH2 C6orf120 SFTPB PF4 OLFM4 FKBPL KRT6B ENO3 PLA2G12B CD5L PTBP1 PCSK9 PTP4A1 HMGCS2 PSMD10 HMCN1 PRDX6 HPN RPN2 IGFBP2 NPL C1QB PLIN3 GP1BA PRSS3 LIPA C2 CES1 TRAP1 A1BG FGB ECM1 OLFM1 HNRNPA1 HNRNPC KRT4 NUCLEOLIN PLA1A ACTN4 GCA EEF1A2 NUP188 C1RL KRT6A SUGP2 ATP5F1A RHOA APOC2 PCDH12 CRYL1 PSME2 FCN3 FTCD MMRN1 ITGA2B MINPP1 MAT1A CXCL12 DSG1 KHK VNN1 SERPINA5 GPC6 BCHE ITM2B PKDCC GAL3ST4

Column: SC-015-D4SC05518G-s002.xlsx-Table_S2-Tab_Name
Genes (205): RNH1 ATP5F1A HSD11B1 PLA2G12B MMP3 CCT5 PTBP1 AHCY LMAN2 NAPA PPP2CA PPP3CA KNDC1 HAGH MAPK14 EIF5A FSCN1 TST PDXP GALK1 RUNDC3B ARF4 LCA5L PBLD YKT6 YWHAQ PRDX5 PLXNB2 SPON1 AKR7A3 INHBB FBLN7 CTSF MPP1 B3GALNT1 ASGR2 GYG1 CSE1L DSTN SRPX FKBP4 FABP5 SNCG ENO3 RAB8B ENPP2 PLIN1 LGALS1 PLA2G2A LPL DDI2 CAPN2 PCDH18 EPHX2 DOCK7 GDF15 PCDH1 GKN2 SPTA1 GALE RAB6A PLS3 ARF5 STIP1 LIPC ITGA2 NNMT SSB NSF USP14 LY96 DSC3 PCBP1 C3orf85 CD209 CDHR5 PPIP5K2 ADH1C VAT1 CD1D HMGCS2 CTSB CDH6 PCOLCE2 SUGP2 GBA1 OXSR1 PRL NRP2 NUCLEOLIN RPLP2 PHGDH TIMP3 CST3 GAL3ST4 MFAP4 MYH7B OLFM2 NUCB1 ADGRL4 MFAP5 ADGRG6 YWHAH IGF2 GMPR GDF7 SFTPB GRHPR TRAP1 YARS1 CTSA ENPP1 XPO1 POLE2 ART4 ANGPTL4 RAB1A BPI H1-2 ITGAM ILK GNB1 PMVK GNMT EFHD2 APOL2 ADAMDEC1 HPN CNDP2 GPD1 HNMT ETF1 CCT2 PPBP IHH NPM1 LIPA CXCL12 CAND1 CPQ PSME1 HNRNPC NOTUM NPL SPON2 MGAT5 DMKN SEMA3B GPC6 CSRP1 PSMC5 ST8SIA4 SLC25A5 A4GALT RPS10 PTN HSP90AB1 AARS1 OPTN SULT1A1 TYMP TUBB4B TPI1 WARS1 MAPK1 FGL2 CHST14 CLSTN1 LMAN1 CCT8 TSKU ST3GAL1 RPL12 C1orf56 TCN2 CHGA MMP9 PITPNB ERP44 PLIN4 RIC8A ENTPD5 PLIN3 PF4V1 MGLL NOMO1 FABP1 CIDEB ADH5 LEP FMOD PITPNA GLRX3 TRHDE KHK CHST12 PTP4A1 APRT MMP8 PDGFC CCDC126 CLIC1 CAPNS1 CCT6B LECT2

Column: SC-015-D4SC05518G-s002.xlsx-Table_S2-Unnamed_2
Genes (6): GALC ANKRD18A EXTL2 C6orf120 CD9 PFKL

Column: SC-015-D4SC05518G-s002.xlsx-Table_S3-Tab_Name
Genes (744): CARHSP1 LGALS7 F13A1 CRTAC1 PRXL2A SAA4 PGD FGL1 C1orf56 HLA-C FN1 PCOLCE ALDOA EIF2S1 GLRX PRDX5 PDCD10 APCS ST6GALNAC1 TRHDE KRTDAP NUP188 QSOX2 ETF1 S100A6 FGG TKT PSAP GFAP BLVRA RHOA CCT7 SERPINA12 PCYOX1 CPN2 APRT NAGLU SERPINE2 C3orf85 LTBP1 FBXO7 CCT4 MINPP1 XPO1 CFI AMBP KRT23 GLIPR2 HRG KRT10 PFKL A2M TFRC MST1 CAPNS1 RAC1 MDH2 RBM39 ENO1 KNG1 CFHR1 RAC2 HYDIN DNAJC3 CTSG NID1 HSPD1 UGT2B7 CPA4 ANXA7 MMRN1 BLMH GP5 CAMK2B NPM1 CORO1C HSP90B1 COL18A1 CNN2 VCL QSOX1 MAN2A1 LTA4H MARCO CLEC11A CFB SERPINA7 PGM1 HSP90AB1 OAF RNH1 MNDA TPM3 LCN1 GAS6 GBA1 MADCAM1 RFC1 PSME2 CD248 TYMP F5 ALOX12B APOA4 SERPINA4 PITPNA RAP2B CCDC126 CD14 B4GALT1 RPL11 SERPINA3 SPON2 C1QA SELENBP1 ATP6V1B2 PSME1 PTGDS PF4V1 GCLM DDI2 ENPP2 CYRIB AKAP9 PYGB CPN1 TGM1 PCBP1 NCF2 LCAT APOH HSP90AA1 PIGR CD9 CASP14 NIF3L1 NUCLEOLIN CD209 TUBB2A ATG3 NSF LIPA ATRN PCBP2 KRT33B AHSP SLC4A1 APOL1 OSTF1 ADH5 KRT85 DSC1 ASPN STOM GLO1 GM2A KRT35 MASP1 SERPINF2 DDX46 EZR JUP GCLC CDH5 TPI1 ITLN1 TLN1 IL1RAP PTGES3 GLTPD2 NPL RARRES2 GP1BA BPGM APOC2 RNASE4 A1BG PSMF1 TGFBI GANAB DNM2 CAMK2A AHSG RAB1B LGALS3BP LMAN2 YWHAB FCN3 DSC3 AZGP1 MUCL1 KRT9 C4BPA IST1 MGP POF1B PRDX6 FAM133B FAP SPTA1 VASN STIP1 DDX55 CPQ MFAP4 CHST12 KRT82 ST3GAL1 CYC1 SERPINE1 PHB2 APMAP ITGA2B EIF5 S100A8 TMOD2 LIPG GCA PARVB DNAJB1 MMP2 EFEMP1 ORM1 APOF PLA1A POSTN PZP TCP1 NOTUM HSPB1 LBP ATP5F1A EFEMP2 SPP2 STXBP2 C2 PON3 FSCN1 HNRNPK FBLN7 PLTP C6 RAN NAPA GDI2 FGL2 APOC4 SERPING1 H1-5 H4C1 PKDCC SEC14L4 GYG1 KRT77 PF4 ITGA2 YKT6 LTF APOE MYH9 RIC8A VAT1 PIP GOLGA3 KRT16 RBP4 FGB GSTO1 MGAT5 CCT2 GPX3 P4HB MTHFD1 FGA PPA1 ITIH1 KRT17 PLS3 CTSF ITM2B SNCA KRT1 HLA-A LDHA EEF1G FLNA INHBC DMKN HBB HNRNPD TCN2 CDC42 PRG4 POTEI APOD PDGFA ANXA11 PLA2G7 CUL3 SERPINB12 LPL GGCT PKP1 FBLN5 CLTC PDGFB CP FCGBP ASGR2 MPP1 CCN2 PDCD6 LPA DSP C1QB ST3GAL6 CHMP1B A4GALT PPME1 IDH1 ITGB6 CFHR2 PGK1 HTATIP2 PLXDC2 KPLCE PRH1 IGLL1 RAB8A ARG1 CXCL12 CAMTA1 TALDO1 SEMG1 ANGPTL3 CST3 JCHAIN C8A ITGB1 PRDX1 PSMA1 ANGPTL8 OLFM1 KRT36 DPP4 F12 PPP2R1A A2ML1 FGFBP2 ALB RPL13 RAB10 C1S CFH PTBP1 SCGB3A1 FLG DCD VPS4B HNRNPA3 ALDH1A1 HRNR CRISPLD2 PPBP BCHE NPEPPS ADGRL4 ENO3 EPB42 HABP2 F11 C4A PLA2G12B RPS25 ADH4 KRT76 C6orf120 CDSN SPARCL1 CHGA KPNB1 ITSN1 F8 PFN1 SERPINA1 ADAMDEC1 IHH NAMPT ANK1 HP IGLL5 CD1D GKN2 LORICRIN CLIC1 HPX TFPI KRT2 LOC102724971 CDH18 CCT5 CAND1 ITIH4 MMRN2 GPX1 YOD1 SPTB VDAC1 AK1 GGH C9 CD5L PGLYRP2 RNPEP KLK7 TUBA4A VCAM1 ADIPOQ SERPINB7 UBE2N ITGB2 GNB1 CPNE3 PDIA3 ACTR2 SMPD1 TIMP1 S100A9 NPNT C7 SPARC PFKM LIPC RPS18 CES1 ARF4 C1RL SRGN PROCR FCGR3A RPS16 APOA1 CNDP1 RPS13 ADGRG6 KLK11 YWHAE PA2G4 APOC1 SERPINA11 TUBB4B LUM HYI MBL2 CAB39 NOTCH3 CES2 APOA5 ITIH2 BPI C5 CSTA CTSA PCSK9 PPIA OXSR1 ITIH3 PSMA5 SAR1A RPS15A FCN2 GAPDH ARGLU1 PSMB6 C4B SLC2A1 PI16 TUFM ADAMTSL4 CD44 KRT14 IMPA1 RPS14 C1QC TUBB4A VIM PLIN3 FBLN1 BPNT2 G6PD CAT ENTPD5 ENO2 PRSS3 SYK PROS1 OLFM2 CCT6A HSPA8 KRT4 ANXA1 LMNA PRPS1 RPS9 DNAAF1 SVEP1 S100A11 EIF4A1 GMPR PSMD10 ITGA11 PLP1 AFM COL6A3 PSMA6 UQCRC1 OPTN CLU PCSK6 PON1 TF PAFAH1B2 LFNG CFL1 APOM ILK PROC PGM2L1 PDIA5 KRT6A CLEC3B KLKB1 GET3 SAA1 LYVE1 HEBP1 IGF2 BPIFB1 VTN PSMB1 ANPEP LECT2 HSD11B1 PTPA S100A7 MGAT1 PLIN1 LDHB CAMP HAL ARF5 INA PLG YWHAZ CPB2 RPL38 PNPLA8 SELL SAA2 MMP9 ASAH1 CAPN1 RPS3 NCF4 COLEC10 APOA2 PRSS2 BMP1 C8G MMP8 GC HPR ADGRF5 PITPNB ATP6AP2 KRTAP11-1 BLVRB LYZ HBD ESD RPS19 F2 SOD3 PSMA7 SBSN FERMT3 APOC3 B2M ST6GAL1 DIPK2A HBA1 AHCY INHBE FETUB SELP KRT78 HAGH CA6 ATP6V1E1 CD36 PROZ FAM114A2 CALML5 RAB7A C4BPB F9 ARF6 CAPN2 SERPINF1 MAP2K1 FABP5 CFP THBS1 MAPK1 HTRA1 PLXDC1 CCT8 ITGB3 MAPK14 PHB1 SERPINA5 GNPTG USP14 PCDH12 VWF GSN S100A4 SELENOP ADSL HGFAC MPO CA1 AGT COLEC11 HSPA5 ACTN1 TXN EPB41 SERPINA10 TSKU LCP1 EEF2 HYOU1 CETP SHBG C8B LEP F13B PSMB2 LRG1 OGN KRT5 ECM1 PKM LGALS1 TUBB TUBB6 DSG1 RPS10 LSR PSMA3 GSDMA SEMG2 PSMA4 KRT15 CA2 COASY DSG2 ANGPTL6 SIL1 RPL12 BTD PNP HNRNPA1 TRAP1 LAMP1 KRT6B MASP2 WARS1 SH3GLB2 CFHR4 CFHR5 APOB MGLL ITGA6 IGFALS TTR HPRT1 PDXP C1R PTP4A2 BNC2 MAN1A1 CSE1L ORM2 F7 C3 ATP5F1B F10 CFD ANTXR2 GMEB1 ANTXR1 PSMD5 PRDX2 PPIB KRT83 TIMP3 YARS1 S100A14 ADAMTS13 TGM3 SNED1 FLG2 THBS4 EHD1 SERPINC1 ANG SERPIND1 SERPINB3 MAP2K2 GPLD1 NFS1 KRT31 SAE1 ITGAM MMP3 PKLR CDH1 MBP IGFBP3 CRP KRT80 NCCRP1 CCT6B HLA-B TKFC CTSD SERPINA6 ANXA2 GXYLT1 SFTPB KPRP CCT3

Column: SC-015-D4SC05518G-s002.xlsx-Table_S5-Tab_Name
Genes (772): MINPP1 ECM1 GCLC IQGAP1 LECT2 HYOU1 MMP9 RNH1 RNF123 GPC6 PDGFC CDH1 PDIA6 PPM1B LIPG SPTA1 FCGBP APOF IGF2 RPS23 DHX9 TUBB1 RAD54L2 HSD17B4 CDH6 APOD GC RPL11 GLRX3 CLIP1 SAR1A ITGAV STAB1 HJV RAB8B OPTN HLA-B CDH11 SPARC S100A6 TFRC RPS24 CES1 NPM1 FERMT3 FLG2 C4BPB RANGAP1 CCT8 RAB1B CPN2 COPS2 QSOX2 ADGRA3 RPS15A FSCN1 HSP90B1 RARRES2 C1QC PLG CTSD VWF LAMP1 HRNR CLEC11A NRP2 ST13 MMP19 SDF4 TOR1A CAPNS1 PHB1 GANAB CDH18 RCN1 COL12A1 PCDH12 P4HB S100P PFKL EFHD2 PSMC2 DEFA4 DBH PRDX1 SEMA3B OLFML3 COMP HSD17B10 DPP4 PDCD6 ADH1A TKT APOM COL6A3 ITM2B GSTO1 HTATIP2 CDH5 CPS1 RAP1B OXSR1 ASGR2 CTSK SNCA PRDM8 SNED1 MYOF HTRA1 SORD CFB F9 SELL ALPL EEF2 HBA2 C4B_2 ARF4 PPP3CA ANTXR2 CLIC1 PLXDC2 TUBB6 IHH BGN RAB5B JUP DSG2 F11 PPP2R1A TUBA4A CXCL12 PSMD5 RAC1 LCP1 CRP ENO1 LDHB AK1 SLC39A10 PGLYRP2 APP ADGRL4 KMT2D CETP PROCR CPQ KLKB1 HSPA9 PSMC5 TRAP1 ST6GALNAC1 APOA2 YWHAE ITGB2 FBLN5 SERPINA5 DIPK2B PGD CCT2 ASPN KPNB1 RBP4 PCBP2 INHBE SLC25A6 MAPK14 NUCLEOLIN SERPINA11 PKM EEF1G EIF5A MAP2K6 ACTB CPB2 HBB COL18A1 TXN SERPIND1 COASY POR ITGA11 PLEC ENO3 CAB39 NOTCH3 KNG1 CCT7 C4A CCT4 DLST CUL3 RPLP0 STAB2 MYOC SLC2A1 CFHR1 GNPTG PODXL PKDCC BPIFB1 SELENOP ALDH1A1 DSC2 ARF5 PSMC6 CPA3 BNC2 MPO F7 SERPINE1 SMPD1 C3 HSPA6 GLTPD2 C4BPA EFEMP2 PCOLCE RPLP2 PITPNA MAP2K3 SPTB MMRN2 MAN1C1 ITGA2 GDF2 RPS7 ENPP2 KRT18 GALE RAB10 HABP2 TGFBR3 UCHL5 PON3 BSG CDH13 IL7R OGN FGL1 FAP MDH2 CD5L AQR C1QA ERP44 NSF CD14 C1QB BPNT2 APCS NIF3L1 WARS1 CFHR4 HSPD1 PTPRS MAN2A2 PYGB PDCD6IP SERPINA10 PLIN3 CAMP H3-3B PSME1 FBLN7 IL1RAP USP5 ADAMTSL2 IPO5 AGT ADGRG6 ABCB9 KRT2 C1RL AHSP SERPINC1 YWHAQ CFHR5 TGFBI CLSTN1 COL6A1 PLS1 RIC8A RELN APOH STC2 CHMP2A CDHR5 MAN1A1 MGAT1 WSCD1 RNPEP FN1 LRG1 HLA-A PTPRF APOA1 CFL1 KRT9 UTP20 IGF2R PRSS3 ABI3BP SAA4 PZP USP14 FH ANGPTL4 CFHR2 APOA4 SIL1 GCLM APLP2 HPCAL1 THBS4 CTSA AFM HSP90AB1 MMP1 CA1 ARSB ETF1 TIMP2 CTRC POSTN PPP2R1B MBL2 DIPK2A CDC42 SEC14L4 CEP192 PCBP1 HGFAC NOC3L PKLR CAND1 FGB TTR RPS15 MAPK1 LIPA ITGAM GBA1 HYDIN CFH PRDX6 XPO1 CD99 C8B CDH15 PLTP MRC1 F12 SLIT1 ITGB1 LSR PRG4 NUCB1 FAM114A2 KRT7 CNDP1 CD209 F5 CD248 ATRN LIPC VCL BLVRB CASP8 KRT1 HSPA5 IGFALS RAB18 LTBP1 C6 GSN ORM2 UBE2N A1BG A2M SERPINA4 SPP2 GCA SHBG NUP188 NPNT THBS1 GCN1 PRSS1 MAN2A1 CDH19 YKT6 ADAMTS13 C8A KRT17 UGT2B7 DDI2 KIAA1958 HNRNPA1 PF4 F2 STIP1 BCHE ITIH2 DNAJC3 ECH1 IDH1 YARS1 MMRN1 FBLN1 FSTL1 LRP1 MMP11 KRT16 KRT5 CALML5 IL6R CAPN2 VCAM1 S100A9 CCT5 CCT3 PCSK9 PTBP1 PF4V1 B3GNT7 LDHA LCAT ART4 FLG KRTDAP APOL1 MAPT CPN1 F10 GPLD1 CHMP1B ICOSLG ZG16B TNN TSKU CCT6A CLASP2 CP APOC3 MASP1 MMP3 PSMF1 NRP1 TFPI A4GALT NUCB2 SDHA ITIH1 CTSG PLD4 ANK1 ANTXR1 PAM LPA DMKN YWHAZ CDH2 ST3GAL6 HSPA8 ATP5F1B LFNG LMAN2 PLXNB2 AHSG UGP2 ANGPTL3 LAMB2 HNRNPU C8G CST3 MFAP5 LPL ITIH4 PSMD2 CLU EEF1D KRT10 SAA1 HSP90AA1 ANPEP F13A1 APOL2 CCDC126 GXYLT1 APMAP MFAP4 C1orf56 SMOC1 TUBB GET3 PGM1 ALB ADH5 ADAMDEC1 ORM1 PRL CCAR1 ANXA1 TCN2 FGL2 FLNA PSMD10 FUT8 TRHDE PON1 PSME2 OLFM2 APOA5 PRG2 NDUFS1 GMPR RAB8A SPON2 KRT14 C2 LMAN1 CIDEB FCN2 BPI VPS4A JCHAIN UBAC1 CES2 HRG MST1 NAMPT YBX2 RAN TUBA1C AZGP1 GNB1 C1S VTN FKBP4 B4GALT1 DCD PTGDS RAB6B HBD PPP2CA PINLYP PLA1A FCN3 PCDHGC3 RAB1A ENTPD5 PRPS1 PPBP PLA2G7 MMP2 TNXB EIF4A1 IGFBP3 LCA5L ANGPTL6 NID1 HSD11B1 PIBF1 KRT78 SRI CCDC71L EIF2S1 IGFBP2 FCRL5 DSP EPPK1 MAP2K2 CRTAC1 USO1 ITIH3 GAL3ST1 ADIPOQ TALDO1 CFD ASAH1 FABP1 OXCT1 GPX3 C9 CTSB PSAP SAA2 PCDH1 CDC37 MARCO ATG3 HPR F8 SLC4A1 MGP SVEP1 TCP1 SERPING1 ST3GAL1 CLEC3B CHST14 HP DDX55 CDHR2 PCSK6 SAE1 ITLN1 DDX46 FBXO7 YOD1 LBP PGM2L1 ATP5F1A PLIN4 PCYOX1 U2SURP INSL3 SERPINA3 INHBC NPEPPS APOC4 OAF CEMIP NOTUM APOB CALR SERPINA1 WDR49 ALDOA DSG1 EXOC8 TLN1 SPARCL1 FLNB ST6GAL1 TYMP USP17L15 C5 HPX PLA2G12B ANXA2 PARVB ARG1 INHBB PPP3R1 VCAN H4C16 PRKDC COLEC11 DSC1 ADH1B EFEMP1 VIM HNRNPA2B1 TAX1BP1 SRPX PCDH18 FETUB FGA LAMB1 CSE1L VTA1 C7 PDXP EFTUD2 ALDOB ERBB2 CA6 LOXL1 LMNA CHGA RABEP1 APRT OIT3 PPM1A DNM2 APLP1 LGALS3BP PRDX5 HPN CTSF PITPNB IGLL5 UBA5 GYG1 FMOD LEP PDIA3 APOE DNAAF1 TF PLXNB1 C1R ADAMTS8 MASP2 LUM SPON1 S100A4 VAT1 ADA2 MAN1B1 CELA3A PFKM MTHFD1 SERPINA6 ENO2 CHST12 RHOA KRT6A UMOD HLA-C CD44 PABPC1 HYI ANGPTL8 SERPINA7 QSOX1 ADGRF5 CFI FGG LY96 CCT6B PPIA PSMD12 TFR2 IGFBP5 F13B FREM2 PLCH1 NAA15 PROC B2M ADH4 GAPDH RPS10 HYAL1 TUBB4B PCOLCE2 HAGH CAPN1 GAL3ST4 TUFM APOC2 SBSN COLEC10 APOC1 AMBP LGALS1 SKP1 RALA TIMP3 STK26 MADCAM1 MGAT5 OLFM1 NAPA S100A8 CPXM1 PRDX2 PRR36 PROS1 HNRNPK PSMA1 BMP1 DSC3 SDCCAG8 ARF1 PSMC3 TGM3 GAS6 FGFBP2

Column: SC-015-D4SC05518G-s002.xlsx-Table_S6-Tab_Name
Genes (214): GMPR EFHD2 AHSP SERPING1 CCT6A KLKB1 KPNB1 PSMC3 MAN1B1 IL7R ST6GAL1 ITGB2 MADCAM1 CTSD SMOC1 PLA1A C1QB SMPD1 S100A8 RAB18 PITPNB NOTCH3 APCS CCT3 ITIH3 LRG1 UBE2N CCDC71L ITGA11 CLIP1 NRP1 ITGB1 PKLR LPA THBS4 MMP1 ASPN BLVRB PSMD2 NSF C8A PLA2G7 CD248 RAB1A GXYLT1 PFKM XPO1 ADH4 APRT GCA VTA1 NRP2 ACTB C8G APOC4 CFHR1 OXSR1 USP5 ITGA2 YOD1 HAGH ANTXR1 BNC2 CDH11 RPS10 SERPINA3 CRP TAX1BP1 PCDHGC3 RAB5B TFRC ADGRG6 S100A4 FBLN7 PDCD6IP INSL3 DSG2 B2M IGF2R CFHR5 APOA4 PRPS1 SPTA1 BPNT2 USP14 ARF1 SPARC CD99 S100A9 ENO1 EIF5A ANTXR2 DSC3 C1R KNG1 ICOSLG A4GALT BCHE OGN AK1 CPN1 RAC1 LY96 MAP2K2 DDI2 PSMF1 NID1 TCP1 RIC8A PSMD10 KIAA1958 INHBB F8 ENPP2 PSME2 CUL3 CFH VCL TGM3 PPP2R1A VPS4A SPTB CHMP1B MMP9 PSMD5 MFAP4 PGM2L1 CA1 ETF1 FN1 CDHR2 YKT6 DPP4 IDH1 HLA-C TSKU RAN NAPA PSMA1 FBXO7 CHMP2A PROC AQR RHOA HPX F9 IPO5 C1S APOA2 SNCA SERPINA5 MGAT1 TUBB6 C2 LCA5L RPS15A PSMC5 PAM UBA5 GCLM FAM114A2 HBD SPP2 SERPINE1 ARF5 FGFBP2 APOA1 DLST CDH2 RAB6B LTBP1 NAMPT C5 LCP1 CCT4 IL1RAP SEC14L4 MAPK1 PON3 DNM2 PPBP PCSK6 LBP GAS6 PON1 RNPEP FCGBP LIPG GCLC TIMP3 SERPIND1 CDH18 PDXP CCT5 CLIC1 CFB PTGDS GPX3 ST13 ADAMDEC1 MYOC PSMC2 ITGAV IHH CAND1 PSMC6 MAN2A2 PITPNA CFL1 CCT8 ANGPTL8 STIP1 PGLYRP2 LOXL1

Column: SC-015-D4SC05518G-s002.xlsx-Table_S7-Tab_Name
Genes (10): RAN HAGH APOA4 SERPINA3 DDI2 SNCA YKT6 ANTXR1 CAND1 ARF1

Column: SC-015-D4SC05518G-s002.xlsx-Table_S7-Unnamed_2
Genes (10): ANTXR2 APCS APOA4 ANTXR1 SERPINA3 DSG2 THBS4 HPX NOTCH3 RAN

Column: SC-015-D4SC05518G-s002.xlsx-Table_S7-Unnamed_4
Genes (10): BNC2 GPX3 MMP9 YKT6 ENPP2 S100A8 HAGH SPP2 APOC4 CDH2

Column: SC-015-D4SC05518G-s002.xlsx-Table_S10-Tab_Name
Genes (592): ARF1 IDH1 RAB1A NIF3L1 ITGA2 SVEP1 APOB APOF PSMD2 AK1 CSE1L ASGR2 NAPA SERPINA11 CPN2 RNF123 DDX46 ARG1 ACTB SERPINC1 RCN1 COLEC10 ADGRL4 IGFALS SAA2 TTR KNG1 ANTXR1 COL6A3 TUBB1 CCT5 TNN RAN QSOX1 PTGDS TYMP GCN1 FCRL5 LIPA NOTCH3 SERPINA1 ITM2B PLA1A DSC1 GPX3 GLTPD2 FBLN7 MAPK14 C7 SDF4 PCYOX1 S100A9 CCT4 MBL2 TKT MINPP1 FGB LOXL1 POSTN P4HB VAT1 CDC37 F13B CCT3 CPS1 AMBP SERPINF1 CRTAC1 VCL FMOD SMPD1 ORM2 THBS4 ITGB1 FBLN1 MMP2 A1BG IQGAP1 CFB CLIP1 F2 ART4 RBP4 MDH2 ITIH1 RNPEP CDH1 APLP1 BNC2 ARF5 SHBG C4BPB CFHR1 HAGH DSG2 MMRN2 MMP3 GPC6 MARCO SPON2 TF MMP19 LAMB1 CDHR2 HABP2 FCN3 HP FERMT3 TRHDE SPTB HRG PCSK9 SDCCAG8 CTSD AHSP PKDCC MMP9 RAB10 BPIFB1 RAB5B ADGRG6 NSF C4A GNPTG CA6 HNRNPK OLFML3 RAB6B ITIH2 H4C16 NRP1 PAM SEMA3B FGL1 ENO3 PPP2CA MST1 PRDX6 F9 AGT C1S ST13 DDI2 CETP F11 B4GALT1 ST3GAL6 CDH11 PROS1 GYG1 TIMP3 INHBB PCSK6 CTSA ORM1 ITGB2 HTRA1 ADA2 VIM ANXA2 CLEC11A STK26 SELENOP ITGA11 PRPS1 ITGAM IL6R HLA-A PRL POR ADAMTS13 ADH4 APP ALDH1A1 ATP5F1B HNRNPA1 IGF2 C8A APOD GSN GPLD1 CLSTN1 C3 ANGPTL6 YWHAQ ECM1 AQR RARRES2 HYOU1 STIP1 SERPINA6 SLC39A10 TUBA4A PCOLCE EFTUD2 PON1 SPTA1 SELL PITPNB SERPINA10 APMAP FGA GC VCAM1 ETF1 CDH5 LRP1 GCA LIPC LPA GAL3ST1 PRG4 NRP2 PRSS3 TIMP2 TFR2 WARS1 CLU PSAP CLASP2 STAB2 UBAC1 HRNR SERPIND1 LEP APRT DNAJC3 CDHR5 TSKU HSP90AB1 RAC1 FBLN5 PDXP PTBP1 LTBP1 SEC14L4 ATRN PDIA6 F7 C9 MASP1 ENPP2 HYDIN DSG1 OLFM1 MAP2K2 KIAA1958 CAPNS1 PF4V1 NID1 ABCB9 TFPI ALDOB SERPINA3 HGFAC LDHB SLC4A1 IGFBP5 SKP1 C5 FKBP4 RNH1 UMOD SERPINA7 PROCR C2 TOR1A F12 FGFBP2 CCDC71L MFAP4 KRTDAP MPO XPO1 FBXO7 NOC3L RAP1B MAN2A1 PSMC2 CTSF RPL11 CDH13 UBA5 USP5 SERPINA5 LUM YBX2 CCDC126 PABPC1 PCDH18 IGF2R DBH APOL1 RIC8A VPS4A PPP2R1A PLXNB2 SBSN DSC2 EEF1G FLNB IGLL5 MMRN1 CFD CD248 CFHR2 CRP DCD MAN1A1 S100A8 PLS1 OIT3 IGFBP3 PSME2 CXCL12 RPS24 PSMF1 MASP2 AZGP1 IL1RAP THBS1 ST6GAL1 OXSR1 CAPN1 CD44 RANGAP1 PDGFC CPB2 CCAR1 FSTL1 ASPN LSR PLD4 DSP S100A6 C1QC COLEC11 ITIH4 EFHD2 KLKB1 CHST14 HSPA8 KRT14 ALB SAR1A PFKM CFH APOH UBE2N JCHAIN PRDX1 PF4 CD209 LCA5L ADAMTSL2 LCAT PYGB TAX1BP1 C1QB PLIN3 C8G MGAT1 APOM C1orf56 PDIA3 FGG TUBB4B RAB8B RHOA CP APOC4 NOTUM CDH2 CHGA FETUB INHBC OAF USP14 RABEP1 KRT9 CIDEB MAPK1 COL6A1 CHST12 HSPA5 INHBE APCS TGFBI ANPEP GDF2 YOD1 C1QA EEF2 SERPINF2 RELN PCDHGC3 SNED1 NUP188 GXYLT1 C1R A2M EIF5A SPARCL1 PCDH12 PLTP CES2 VWF PIBF1 CFI GLRX3 FN1 GNB1 LAMP1 MFAP5 HBB PLG TUBB CCT8 KRT10 PROC HLA-B CLEC3B PGLYRP2 CNDP1 ADAMDEC1 COMP PGM2L1 APOA1 CAMP AHSG PCDH1 BMP1 KRT1 GAPDH MGP HYI CAPN2 KRT2 TCN2 SAA1 DMKN ADH1B JUP C8B CDH6 GBA1 APOC3 A4GALT CCT7 TCP1 TUFM APOE HPX APOA2 GANAB ASAH1 PSMD5 LECT2 ITIH3 SAA4 F5 MADCAM1 APOA4 HPR SAE1 PKM ANTXR2 CHMP1B YWHAZ RAB8A ANGPTL3 C1RL KRT6A BCHE CST3 COL18A1 HSP90B1 PGM1 ADIPOQ CFL1 ENTPD5 TFRC APOC1 ATG3 PODXL PRR36 CASP8 C4B_2 VCAN SNCA CPA3 NAMPT ARF4 FGL2 PDCD6 KRT5 PZP ST6GALNAC1 CUL3 C4BPA CCT2 GMPR SPARC HBA2 MGAT5 CAND1 SERPINA4 SPON1 CPQ LPL NUCB1 CFHR5 YKT6 ICOSLG EFEMP2 CAB39 PKLR SERPING1 CFHR4 SIL1 ANGPTL8 FLG2 QSOX2 HPCAL1 F10 ALPL CPN1 EFEMP1 CD14 GCLM TLN1 LCP1 LIPG APOA5 SPP2 LMAN2 PPM1A CD5L PON3 MAPT FLG PRSS1 UGP2 B2M HSP90AA1 C6 LGALS3BP STC2 ENO1 HSPD1 APOC2 PLA2G12B OLFM2 ST3GAL1 LAMB2 KPNB1 ARSB FAP NPNT CTSG PLXNB1 CTSK BLVRB LFNG ITLN1 PITPNA VTN PGD DNM2 PRDX2 PTPRF GSTO1 PLA2G7 MTHFD1 CCT6A LBP ADGRF5 PCOLCE2 PLXDC2 GAL3ST4 TUBA1C F8 DPP4 HSPA9 PLCH1 F13A1 B3GNT7 AFM DNAAF1 ADGRA3 ERP44 LDHA
